Source: Rummagene, which extracts columns of genes from supplementary tables. Genes are given as human symbols even where the study used another organism, and not in the table's order.

Genes (24): APOC1, BMP7, CASZ1, CUL5, DAB2, DBNL, DCPS, GMCL1, HCFC1, HCK, HNRNPK, KHK, MCF2L, MYO1B, NTAN1, PGM3, PHB2, PKP1, PNKD, RBM5, RPL24, TLE3, ZMYM3, ZNF16
Column: 1471-2164-8-55.nxml--Symbol
Caption: From the **5**  Real-time PCR primer sequences. For each target gene, official symbol of the human protein, GenBank accession number of the clone and clone name are indicatedAGM1APOC1BMP7CASZ1CF188CUL5cyclinA2DAB2DBNLDCPSGMCL1HCFC1HCKHNRPKKHKLYPA3MCF2LMR-1MYO1BNTAN1PGH2PHB2PKP1PYCRAB3IRBM5RPL24SEC22TLE3YG1WZNF16ZNF261

Genes (28): ALG2, APOB, BMP7, CASZ1, CUL5, DCPS, FGD5, GMCL1, GTF2B, HCFC1, KHK, KIF4A, LAMB2, LRTM1, MCF2L, NEK1, OBSCN, PDCL3, PDGFRA, PGM3, PHB2, RAB3IP, TF, TGFBR2, TLE1, VWF, ZMYM3, ZNF16
Column: 1471-2164-8-55.nxml--Symbol_1

Paper: PMC1808064
